Paper: PMC11459576
Gene lists read by software from the paper's tables and supplementary files (Rummagene). Names were converted to human gene symbols, whatever the organism studied; row order is not kept.

Column: mmc7.xlsx-Supplemental_Data_10-Supplemental_Data_10_Mean_and_Median_RNA_STEP_Log2_Ratios_of_204_genes_in_SCLC_and_LUAD_Samples_Along_with_Comparative_Statistical_Analysis_Results
Genes (203): ABRAXAS1, ACKR2, ACKR3, ACOT12, ACTA2, ADORA2A, AKT1, AKT2, AKT3, ALK, ANPEP, APC, AR, ARID1A, ASCL1, ATM, ATR, AXL, B2M, BAG1, BARD1, BCL2, BCL2L11, BIRC5, BRAF, BRCA1, BRCA2, BRIP1, BTN2A1, BTN3A1, CCND1, CCNE1, CD14, CD274, CD33, CD3D, CD3E, CD3G, CD4, CD68, CD70, CD80, CD83, CD86, CD8A, CDH1, CDH2, CDK12, CDK2, CDK4, CDK6, CDKN2A, CHD1, CHEK1, CHEK2, CIITA, CREBBP, CSF1R, CT83, CTAG1A, CTAGE1, CTLA4, CTNNB1, DDR2, DLL3, DUSP4, E2F1, EGFR, ERBB2, ERBB3, ERBB4, ESR1, EZH2, FANCA, FGFR1, FGFR2, FGFR3, FGFR4, FLT1, FLT3, FLT4, FOLR1, FSHR, GATA6, GRB2, GSK3B, HAVCR2, HDAC1, HGF, HLA-A, HLA-B, HLA-C, HLA-DPA1, HLA-DPB1, HLA-DQA1, HLA-DQA2, HLA-DQB1, HLA-DRA, HLA-DRB1, HMMR, HRAS, IDH1, IDH2, IL11, IL13RA2, IL2RB, IRS2, JAK2, KDR, KEAP1, KIT, KLRK1, KRAS, LAG3, LCK, MAGEA1, MAGEA10, MAGEA3, MAGEA4, MAGEB2, MAGEC1, MAGEC2, MAP2K1, MAP2K2, MAPK1, MAPK3, MCL1, MDM2, MDM4, MET, MICA, MICB, MKI67, MLH1, MRE11, MS4A1, MSH2, MSH6, MTOR, MUC1, MYC, NBN, NCAM1, NEUROD1, NF1, NFE2L2, NFKB1, NFKB2, NRAS, NRG1, NTRK1, NTRK2, NTRK3, OR5V1, PALB2, PARP1, PARP2, PCSK9, PDCD1, PDCD1LG2, PDGFRA, PDGFRB, PIK3CA, PMS2, POLE, POU2F3, PPP2R2A, PSCA, PTCH1, PTEN, PTK7, PTP4A1, PVR, RAD51, RAD51B, RAD51C, RAD51D, RAD54L, RAF1, RB1, RET, RICTOR, ROS1, SDC1, SETD2, SIK1, SLC34A2, SMAD4, STK11, TACSTD2, TAFAZZIN, TERT, TFF1, TIGIT, TMPRSS2, TNFRSF10A, TNFRSF10B, TP53, ULBP1, VIM, WEE1, WT1, YAP1
